Gene lists read by software from the paper's tables and supplementary files (Rummagene). Names were converted to human gene symbols, whatever the organism studied; row order is not kept.

Genes (49): ADAM28, AKR1A1, ALDH1A1, ANKRD28, AVP, BEX2, BST2, CD164, CD34, CD44, CD52, CD74, CD82, CRHBP, CSF3R, CYTL1, ELMO1, ENO1, FXYD5, GSTP1, HES1, HINT1, HOPX, IFITM3, LAPTM4B, LPIN1, LUC7L3, MAGED2, MEIS1, MLLT3, MPL, MRPL16, NPR3, P2RX1, PTPN7, RBM39, RPL13A, RPL21, RPL31, RPS14, SELL, SERPINB1, SMIM24, SON, SORL1, SPINK2, SRSF5, TAOK3, TSC22D3
Column: mmc5.xlsx-Sheet1-HSC_MPP_CLP_GMP_and_MEP_signature_genes_were_obtained_from_this_study

Genes (50): ACTG1, ACY3, ADA, AREG, BAALC, CD44, CD48, CD7, CD79A, CD99, CORO1A, CXXC5, CYGB, DENND6B, ETS2, FBXW7, GSTP1, HCST, HSH2D, IL2RG, IL7R, ITGA4, JCHAIN, LAT2, LSP1, MED13L, MEF2A, MYCBP2, NPM1, NREP, OCIAD2, RGL4, RNASEH2B, RPL27A, RPL31, RPLP0, RPLP1, RPS2, SATB1, SELL, SFMBT2, SH3KBP1, SMIM24, SPINK2, SPNS3, TPM4, TRH, UHRF1, UMODL1, ZCCHC7
Column: mmc5.xlsx-Sheet1-Unnamed_1

Genes (51): ALOX5AP, ANXA1, APLP2, BASP1, BCL2A1, BRI3, C5AR1, CALR, CDA, CEBPB, CKAP4, CLC, CLEC11A, COTL1, CSF3R, CST3, CTSD, CTSG, CTSS, CXCL8, CYBA, EMP3, FCER1G, FLNA, GCA, HCST, LCP1, LGALS1, LYST, LYZ, MCL1, MPO, NAMPT, NKG7, NT5C2, PLAUR, PRSS57, RAB32, S100A11, S100A4, S100A6, S100A8, S100A9, SERPINB1, SLC2A3, SPI1, SRGN, STXBP2, TSPO, TYROBP, VIM
Column: mmc5.xlsx-Sheet1-Unnamed_2

Genes (50): ALDH1A1, ALDOA, APOBEC3C, ARL2, C1QBP, CNRIP1, COX5A, CTNNBL1, CYTL1, DNPH1, EIF4EBP1, EIF5A, EMP3, GATA1, GATA2, HBD, HSPA5, IL1B, ISYNA1, LDHB, MPC2, MYC, NAA38, NDUFB6, NDUFB9, NDUFS5, NME1, NME4, NPM1, PLIN2, PPA1, PRSS57, RNF130, RPL13A, RPL31, RPL37A, RPL4, S100A4, S100A6, SERPINB1, SLC39A3, SLC40A1, SLIRP, SYNGR2, TAGLN2, TIMM13, TPI1, TUFM, TXN, UQCRQ
Column: mmc5.xlsx-Sheet1-Unnamed_3

Genes (198): ACTG1, ACY3, ADA, ADD3, AHRR, AKAP12, ARHGAP45, ARL4C, ARL5C, ARPP21, ARRDC3, ATF3, ATP13A4, BAALC, BBC3, BIN1, BLK, BLNK, BTBD6, CAMK2D, CAPG, CARD11, CBX7, CCDC141, CCN2, CCR10, CCR7, CD19, CD200, CD22, CD52, CD53, CD6, CD72, CD79A, CD79B, CD96, CEACAM1, CEACAM21, CERS4, CHST15, CLEC14A, CLEC2D, CLIP2, CLNK, CNTNAP2, CORO1A, CRLF2, CSRNP1, CXXC5, CYBB, CYFIP2, CYGB, CYTH4, DDIT4, DGKA, DNAH10, DNTT, DRC11, DUSP4, EBF1, EFNA1, EFNA4, EPB41L1, ETS1, FAM180B, FCMR, FCRL1, FRMD4A, FUT7, GAS7, GIMAP4, GPR150, GPR171, GSDME, HHIP, HLA-DOB, HOPX, HS3ST3B1, ID2, ID3, IGLL1, IL17RE, IL24, IL2RA, IL2RG, IL7R, IPCEF1, ITGA4, ITGAL, ITGB7, JCHAIN, KCNK17, KIF17, KLHL25, LAIR1, LAT2, LCK, LCN10, LGMN, LILRB1, LIME1, LPXN, LRRC26, LSP1, LTB, LY86, LY9, MDFIC, MED13L, MEF2A, MME, MMP11, MN1, MS4A1, MTUS1, MZB1, NCF1, NEGR1, NEIL1, NHERF1, NIBAN3, NKAPL, NKD2, NLRP12, OLFML1, P2RY10, PAG1, PAM, PDE9A, PHGDH, PIK3AP1, PLCH1, PLK2, PPP1R18, PRF1, PRKD2, PRR19, PTPRCAP, PVRIG, RAPGEF5, RASD1, RCSD1, RDH5, RETREG1, RGS1, ROBO1, S1PR1, SASH3, SATB1, SCML4, SCN3A, SDK2, SECTM1, SEPTIN1, SH2D1A, SH2D3C, SH3BP5, SH3TC1, SHISA2, SLC16A13, SLC23A1, SLC30A4, SLC38A1, SLC43A2, SLC5A5, SLFN5, SMTN, SOCS1, SOX4, SP140, SPINK2, SPON2, ST6GALNAC2, STAP1, STK17B, SYNE1, TCF4, TLE1, TLR10, TMEM200A, TNC, TNF, TNFAIP3, TNFRSF4, TNFSF8, TP53I11, TRAF5, UBASH3B, UMODL1, VPREB1, VPREB3, WFS1, ZAP70, ZCCHC7, ZFP37, ZNF608, ZNF778
Column: mmc5.xlsx-Sheet2-CLP_GMP_and_MEP_signature_genes_were_obtained_from_Velten_et_al

Genes (400): ACTG1, ADA, ADAM19, ADCY9, ADGRG5, ADRB2, AFF2, AFF3, AHNAK2, AIFM2, AK4, AKR7L, ALCAM, ALOX5AP, ANKRD11, ANKRD18A, ANXA2, APLP2, APP, ARHGEF40, ARL4C, ASF1B, ATP8B4, ATXN7L1, AXL, AZIN2, AZU1, B3GNT7, B4GALT5, BCAR3, BLNK, BRI3BP, BTBD6, BTLA, C12orf75, C1QTNF4, CACNA2D3, CALR, CAPG, CAPN3, CARD11, CCDC50, CCND3, CCR1, CCR2, CCR7, CD180, CD2, CD300C, CD300LB, CD48, CD68, CD81, CD93, CDK2AP2, CDKN2D, CEBPA, CEBPD, CEBPE, CELSR1, CENPB, CEP112, CEP55, CERS6, CFD, CHD3, CHSY1, CIB2, CIMAP1B, CITED4, CLEC11A, CLEC12A, CLEC4A, CLEC5A, CLIC3, CLMB, COBL, COBLL1, COL23A1, COLGALT2, CORO1A, CORO2A, CORO6, CPA3, CPM, CRIP1, CSF1R, CSF2RA, CSF3R, CSGALNACT1, CST3, CST7, CSTA, CTSB, CTSG, CUEDC1, CXCR2, CXCR4, CYBA, CYBB, CYTH4, DBI, DDX17, DENND3, DENND4A, DIAPH2, DIAPH3, DIPK1A, DLG4, DTX4, E2F2, E2F7, EGR1, ELANE, ENC1, EREG, ERO1B, F13A1, FAM107B, FAM120A, FCER1G, FCGR1A, FCRLA, FGD2, FGR, FNDC3B, FOS, FOSB, FOSL2, FUT4, FXYD7, GABARAP, GAPT, GAS7, GIMAP8, GJA9, GNG7, GPI, GPR160, GPR18, GPR183, GRIP1, GRK2, GRN, HAL, HCST, HDAC4, HERPUD1, HGF, HIPK1, HLA-DMB, HLA-DPA1, HLA-DPB1, HLA-DRA, HLA-DRB1, HMGB2, HMGN2, HNMT, HOMER3, HRH2, HS3ST1, HYOU1, ID2, IDH3A, IGF2R, IGFBP2, IGFLR1, IGLL1, IGLL5, IGSF6, IL10RA, IL13RA1, IL17RA, IL18R1, IL3RA, IL6R, IRAK3, IRF4, IRF7, IRF8, ITGB2, ITM2C, JAML, JCHAIN, JUN, KBTBD11, KCNA5, KCNE5, KCNJ9, KCTD12, KCTD5, KIAA0930, KIF17, KLF2, KLF4, KLF6, KLHDC7B, LCP1, LGALS1, LGMN, LILRA4, LILRB4, LIME1, LPO, LRP3, LRRC8C, LSP1, LST1, LY86, LY9, LYST, LYZ, MAP1A, MAPKAPK2, MBD2, MCL1, MCOLN2, MEF2D, MGST1, MKI67, MNDA, MPEG1, MPO, MROH6, MS4A3, MS4A4A, MS4A6A, MT-ND1, MT-ND2, MT-ND3, MT-ND6, MTMR1, MTMR11, MTSS2, MYCBP2, MYL12A, MYO1E, MYO9B, NAIP, NAP1L1, NCF1, NDRG1, NETO2, NFAM1, NGFR, NIBAN3, NKG7, NLRP3, NR4A2, NT5C2, NT5DC2, NTSR1, OASL, P2RY14, P2RY2, PABPC1, PABPC3, PAG1, PCED1B, PCNX1, PIK3AP1, PIWIL4, PLAC8, PLB1, PLD4, PLP2, PLPPR3, POLR3B, PPP1R16B, PPP1R27, PRAM1, PREX1, PRKCD, PRRT4, PRSS57, PRTN3, PTGIR, PTPRE, PTPRJ, PTPRS, RAB11FIP1, RAB31, RAB32, RAB44, RASD1, RASGEF1B, RASSF4, RBM47, RETN, RFLNB, RFX8, RGCC, RHOU, RNASE2, RNASE3, RNASE6, RPL28, RPL39, RPL9, RPLP2, RPS13, RPS24, RPS4X, RPS6KA4, RPS8, RUBCNL, RUNX2, S100A10, S100A8, S100A9, SAMHD1, SASH3, SCN9A, SCT, SDF2L1, SDK2, SEL1L3, SEMA4A, SERINC2, SERPINB10, SERPINB2, SERPINB8, SERTAD2, SETD7, SFMBT2, SH3KBP1, SHD, SIGLEC14, SIGLEC6, SIRPA, SIRPB1, SIRPB2, SIT1, SIVA1, SLAMF7, SLC15A2, SLC17A9, SLC22A15, SLC22A4, SLC2A5, SLC75A1, SLC8A1, SLITRK4, SLPI, SMIM14, SMPD3, SNX24, SPI1, SRGN, SRP14, ST14, ST6GALNAC4, STAB1, STMN1, SULF2, SYNE2, TASL, TBC1D12, TBC1D8, TCF4, TENT5A, TGFBI, THBS4, THSD7A, TIFAB, TIGAR, TIMP2, TLR10, TLR2, TLR4, TLR7, TMEM170B, TMIGD3, TMSB10, TNFAIP2, TNFRSF1B, TNFRSF21, TNFSF13B, TNNI2, TOP1MT, TP53I11, TPT1, TREM1, TSPAN16, TSPOAP1, TYMP, TYROBP, UGCG, UGT3A2, VAMP5, VAT1, VCAN, VIM, WDFY4, WDR49, ZDHHC17, ZFP36, ZNF106, ZNF503, ZYX
Column: mmc5.xlsx-Sheet2-Unnamed_1

Genes (210): A4GALT, ACHE, ACSS1, ADAMTS3, ADD2, AGFG2, AHSP, AK1, AK6, AKR1C1, ALAD, ALAS2, ALDH1A1, ANK1, APOBEC3B, APOC1, APOE, APOL4, ARV1, ATP5IF1, BBS5, BLVRB, C1orf198, C9orf152, CA1, CA2, CA3, CASP3, CAST, CCT6A, CD36, CD82, CDC14B, CDC42EP4, CDCA5, CDH1, CDK1, CENPM, CFH, CKB, CNRIP1, COL14A1, COL6A2, CRYM, CSF1, CSF2RB, CTNNBL1, CTTN, CXADR, CYTL1, DDIAS, DEGS2, DLC1, DLGAP2, DNAJA4, DPEP3, E2F4, ELOVL6, EMP3, ENG, EPB42, EPCAM, EPOR, FAM124B, FAM178B, FAM89A, FBXO7, FECH, FEN1, FHL2, FLOT1, FTH1, FXYD3, G0S2, GAD1, GAL, GATA1, GFI1B, GLRX, GPT, GRTP1, GYG2, HBA1, HBA2, HBB, HBD, HBQ1, HBS1L, HDAC7, HDHD3, HES6, HIGD1A, HMBS, HOOK1, HSD3B7, ICAM4, IL1B, ITGA2B, ITGB1, ITGB4, KCNH2, KEL, KLF1, KLHL27, KLRG2, LMNA, LPCAT3, LTBP2, LXN, MARCKSL1, MBOAT2, MFSD2B, MGAT3, MIMS2, MINPP1, MPC2, MPST, MTSS1, MYBL2, MYC, MYL4, MYO16, NDFIP2, NEDD4L, NFIA, NMU, OAT, P2RX5, PBK, PCCB, PCNA, PCYT2, PDLIM1, PKIG, PKLR, PKMYT1, PLEKHG1, PLIN2, PNMT, PNPO, PPA2, PPP1R14A, PRDX2, PRKAR1B, RAB3IL1, REXO2, RFESD, RHAG, RNF180, RRM2, RYR3, S100A4, S100A6, SACK1D, SCPEP1, SEC14L2, SELENBP1, SERPINE2, SLC10A4, SLC25A15, SLC25A21, SLC29A1, SLC38A5, SLC39A3, SLC39A8, SLC40A1, SLC43A3, SLC48A1, SMIM1, SMIM10, SNAP25, SPESP1, SPTA1, SPTB, SPTBN2, ST6GALNAC1, STEAP3, STRADB, SYNGR1, TFR2, TFRC, TGM2, THY1, TIMP1, TK1, TLCD4, TLE1, TMEM14C, TMOD1, TNFAIP6, TNFRSF12A, TNFRSF25, TP53INP1, TPGS2, TPM1, TPSAB1, TRIB2, TSC22D1, TST, TTLL12, TUBB, TUBB2A, TXNL1, TYMS, UBAC1, UBASH3A, UBXN10, UROD, ZFP36L1, ZWINT
Column: mmc5.xlsx-Sheet2-Unnamed_2

Paper: PMC11300922 (part 2 of 2)
